Paper: PMC8026621
Source: Rummagene, which extracts columns of genes from supplementary tables. Genes are given as human symbols even where the study used another organism, and not in the table's order.

Column: 41598_2021_Article_87169.nxml--Gene_symbol
Caption: verified. The primer data of the candidate internal reference genes are presented in Table **3**  Primer information of candidate internal reference genes and target genesHPRT1LDHASDHAB2MTUBB4TFRCRPS2RPL4ACTBGAPDHVIPFSHR
Genes (11): ACTB, FSHR, SDHA, HPRT1, GAPDH, B2M, TFRC, LDHA, RPL4, VIP, RPS2

Column: 41598_2021_Article_87169.nxml--Group
Genes (12): SDHA, B2M, BCR, GAPDH, RPL4, LDHA, TBXT, RPS2, TFRC, FUT1, OCA2, ACTB
